Paper: PMC10798386
Gene lists read by software from the paper's tables and supplementary files (Rummagene). Names were converted to human gene symbols, whatever the organism studied; row order is not kept.

Column: TJO-13-434.nxml-Table_1-Gene
Genes (9): B3GLCT COL4A1 COL6A3 FOXC1 FOXE3 PAX6 PITX2 PITX3 SOX2
